Gene lists read by software from the paper's tables and supplementary files (Rummagene). Names were converted to human gene symbols, whatever the organism studied; row order is not kept.

Genes (158): MAX TEAD4 ATF1 RXRA NR2C2 WRNIP1 RAD21 TAL1 HDAC6 NANOG SRF SMARCA4 HDAC8 PPARGC1A YY1 PBX3 MAFK IRF1 ARID3A MTA3 SUPT20H SMARCC1 THAP1 CEBPB CTCF NFE2 SP1 MAFF GATA3 MYC TRIM28 HDAC1 MBD4 FOXA2 NFYA ATF3 NRF1 SIN3A ZBTB33 JUN RUNX3 EGR1 HNF4A FOSL2 SETDB1 SMC3 JUNB RCOR1 STAT2 TCF12 ZNF274 NR2F2 ELK4 STAT3 E2F1 POLR3G SMARCC2 TBL1XR1 SP4 SREBF1 BRCA1 BCL3 PRDM1 HMGN3 REST E2F4 BATF MYBL2 GTF2B GABPA BHLHE40 RELA MEF2A SPI1 NFATC1 TFAP2C ESR1 BACH1 CHD1 SP2 GTF3C2 CEBPD ATF2 FOXM1 NFIC ESRRA STAT1 IRF3 CBX3 MEF2C POU5F1 STAT5A ETS1 NR3C1 KDM5B FOS USF1 HNF4G POLR2A MXI1 SMARCB1 RBBP5 HDAC2 CTBP2 TCF7L2 SIX5 RFX5 PHF8 GATA1 UBTF NELFE BCLAF1 EBF1 GATA2 ZZZ3 TBP ELK1 NFYB ZNF263 USF2 CHD2 ZNF143 POU2F2 SAP30 FOXA1 PAX5 HSF1 TAF1 SUZ12 TAF7 GTF2F1 ZBTB7A MAZ ZNF217 KDM5A BRF2 BCL11A PML IRF4 FOSL1 SIRT6 TCF3 CCNT2 CTCFL EP300 BRF1 ZEB1 EZH2 ELF1 CREB1 POLR3A JUND E2F6 TFAP2A ZKSCAN1 IKZF1 BDP1 FOXP2
Column: supp_gkv1332_nar-01321-x-2015-File009.xlsx-ENCODE_TFBS_to_HyperMark-name_TFBS; supp_gkv1332_nar-01321-x-2015-File009.xlsx-ENCODE_TFBS_to_HypoMark-name_TFBS
Caption: SUPPLEMENTARY DATA

Genes (1226): STPG1 PKP3 MFNG MAPK1 ARMC9 CRIM1 NNAT SPMIP3 ZNF398 HLF CGNL1 NFATC4 CXCL17 RREB1 APBA2 KCNN3 MPHOSPH9 KANK1 ITGA11 AMOTL1 PHKA2 GATB C1QTNF8 ARHGEF16 BDH1 PPP2R2D SULF2 DCLK1 EDAR ZNRF3 ERG EHMT1 CORO2B CRISPLD2 B4GALNT3 PKP1 KLF7 TUBB4A BLCAP RPTOR CTBP1 NGEF POC1A PRSS3 GRID1 PALLD FOXN3 NPPB DOCK9 ATXN1 PTDSS2 TTYH1 CD99 DIP2C HSF1 TEX2 NUDT14 SNX1 EPB41L1 GTPBP1 DEPTOR CLEC16A MMP2 SLC44A2 MBP MAP4K4 FGR GANC URB1 TBXA2R ZNF516 ABCA1 BIN3 MORN1 GPRC5A CBFA2T3 TRAF5 FXYD6-FXYD2 ARNT2 HIPK2 TJAP1 LGMN CALD1 MYO18A COBL CDH3 DOT1L C2CD2 SPSB4 SH2D3C ADAP1 CALHM2 ATP5MC2 FAR2 PDPK1 MYLK4 ATP8B1 FCGR3B TMEM182 SNAP47 PPL KIRREL3 BGN S100A2 GALNT10 ZC2HC1B RGMA CFDP1 FHIT SH3RF2 PRR7 HIVEP3 SIM2 TMEM266 MBOAT1 SLC35F6 ANO6 NRG2 CDC42BPB ADAMTS5 LRP4 MYOG HCN2 PLIN4 HIPK1 NLN ALDH3A1 BOC RUNX1 MAP3K20 ADORA1 SIRPA PCARE QDPR CLASRP TBX20 TMED10 SLC7A2 RPL3L CAMSAP1 RORC MXD3 PUF60 NOD2 DHCR24 MCRIP1 TESPA1 PTK2 FAM194C POU2AF3 BSPRY ADAMTS2 ARHGEF10L SIL1 CTNNA1 SLC12A8 SCARB1 SEMA5B IQCK PPP1R16B METTL9 KIAA1671 LMTK1 ZDHHC1 TLNRD1 EPHB2 ZFHX2 PRR5L ARHGAP35 FLT1 TXNDC11 MYOCD FAM174B SEC14L5 STAMBPL1 GAS7 FHIP1A NXN NPLOC4 KDM4B PDLIM3 TSC22D4 CELA3A SCD5 USHBP1 CLIP1 CFAP410 SLC60A1 TGIF2-RAB5IF H6PD NFATC1 IQGAP1 MAN1C1 TSHZ2 GFI1 TMPRSS3 NMNAT2 EPS15L1 TLE1 CCM2 BHLHA15 EVL SF1 IVD SLA DSP HDAC11 POMT2 GTF3C5 XXYLT1 SUSD3 KLHDC8A E2F3 MEGF6 STK17B TOX2 ANP32A RHOF RNF135 WWP2 OSBPL1A TACSTD2 AKR1B1 FMN1 CDC42SE2 MAPT FOXL1 SACK1F SLC31A2 KATNIP COL18A1 APP MYT1L ASCL5 SRCIN1 FCGR3A SLC24A2 OSBP2 PPP2CB AGPAT3 SYNE3 ACOXL OCLN MAPK8IP1 EPB41L4B CDV3 ATP10A TRAK1 COL6A3 NPEPL1 EVI5L SGSM3 GRN ADGRB1 CPNE2 CEBPG ALDH3A2 TMTC4 ORAI1 NEDD9 CACNA1S CARS1 SPI1 SLC44A1 KCNMA1 FGF18 PDE7A BAHD1 SYBU UGP2 ADCY3 PLXNC1 DECR2 BRD3 PIP4K2A KRT80 WIPF1 LGR6 GPR107 CRTC3 RAP1GAP2 BIK COASY AGO2 BMP8A VPS53 URGCP GNAQ AP3B1 GRB10 WNT5B OVOL1 APBB1 PCDH10 USP31 TMEM181 CRY1 RNF220 AFMID GFOD2 ABCF3 TRPV2 JAM3 DLC1 MAGI2 STAT3 NFIA PRKAG3 CAB39L TECR YIPF2 PLAC8 TM9SF3 IGF2R TECPR2 CCDC62 WRNIP1 GRB2 MYLK GPR78 PTTG1IP SPTB TRERF1 FOXP1 PSMB10 FCHO1 QRICH2 SIK3 BCKDK MACF1 HEPACAM SUFU MINK1 DAG1 BTBD16 MYO10 PSCA PGM5 FAM234A CSF3 ARID5A CA12 VAMP8 PARVB TP53BP2 OLFML3 ZFTA PWP2 N4BP1 APOBR ACSBG1 RAB5C MEGF10 UBE4B MTUS2 TBC1D22A KREMEN1 NUP98 SLC25A45 CHLSN RGMB UBAC1 CRACR2B NOL6 ST8SIA6 UXS1 SNX18 PPIB SHKBP1 PARD3B PFKL KLHL30 MYH11 ANKRD11 NTN1 SPTBN5 AFAP1 CELSR1 USP22 SLC13A3 WDR91 SLC38A3 PTPRE JARID2 DNM3 PARD6B ASPG NOP14 ZNF423 MAPK14 METTL16 VASH2 CNST FBRSL1 LATS2 PIK3R5 TCF7L2 FUT1 MDGA1 TAB1 RSBN1 KLHL26 BDKRB2 MAP6D1 SLC28A1 CYTH1 INO80D ADA SLC23A2 SASH1 ZXDC TLE3 SMIM24 RGS12 NLGN3 PXYLP1 DEAF1 GNG7 GALNT7 COL27A1 AGAP1 CPXM2 CPA2 CELA3B CTRB2 ENDOU CARM1 HTRA1 PPP1CB ARID3A ADARB2 POU2AF1 NAV2 HEMK1 INAFM1 VMAC PNLIPRP1 BAIAP2 TENM2 FOXL2NB TFF1 TMEM45B SPOP NTMT1 TMEM272 BST2 ACTA2 XPC ZNF862 YEATS2 JADE1 PILRB PDE6B KLKB1 ASAP2 QRFP KLF9 ALDH3B1 LRCH1 KCNE2 CREB5 MED25 CATSPER3 UBE3B ITM2C SSH3 FDXR FAM167A LMOD3 FOXS1 KIAA0930 ST18 GATD1 USP36 IBA57 AGPAT2 PEBP4 PNKD LBR TNS4 SHISA5 PSD3 ASCC2 PRKCQ GPRC5B GRAMD2B XAB2 FHOD3 IQGAP2 IL22RA1 THSD4 LPP F11R SYNGR1 NXPH3 STRN4 PCGF3 ANK3 PREX1 MZB1 TACC2 ST6GAL2 DUOX1 SH3BP4 PCNT SLC51A LDLRAD4 PYGM SLC24A4 IRF6 ITIH5 TRIM62 STING1 SLX4IP SH3BP5 FRMD4B ATG13 LIPA RAB7A NCKAP5L EPN2 NPR3 WDR45B MTMR12 RAPGEF5 CPNE5 BIRC5 SLC15A4 MAPKBP1 DOP1B UNG TRPV3 EGFR FAH GIMAP8 GASK1B PBOV1 TSPAN2 RER1 ACOT8 RNF223 NCS1 SLC9A8 WSCD1 SNORC EBF1 DNMBP PMEPA1 NIBAN1 MMEL1 TFF2 GPSM1 TEAD2 PPM1F CABLES1 PRKCH SPECC1 MACROD1 ERLN RILPL1 AMD1 GRHL1 ARHGEF7 ASAP3 ANTXR1 DLGAP1 CCDC88C HCRTR1 RASSF5 ACSF3 WFIKKN2 AGMAT CREB3L2 CSNK1G2 TRIO S100A9 TMBIM4 UTRN CEL TMC6 RAE1 MOBP GYG1 MSI2 FXYD2 DAB2IP USF2 SBNO2 DOCK5 FMNL2 C9orf85 KALRN INMT PRDM6 TEAD4 ZHX3 CCDC9 NLGN1 ARMS2 FGFR1 DNAH17 RIN3 LRG1 DNMT3B NKD1 ST3GAL5 TRAPPC9 FGF12 NARF GNAO1 PML VSIG8 PKP2 CLTCL1 RYR2 FGFR2 CYBC1 NTNG2 NANOG P2RX1 C1QTNF7 PGD SLC38A10 GNG2 BTD MCF2L2 ANKRD13A PRR5-ARHGAP8 IGF1R UNC5C PTGES2 C1orf21 CAP2 RHOD CTRL THRAP3 DOK3 WWTR1 SMG5 MAML3 MFAP3L BACH2 HDAC4 AMPD1 GMEB2 JPH1 BCL2 UBE2H FRMD4A CAMKK2 TPPP VOPP1 TMEM203 PDE3A GNA12 GMDS CPZ FAIM2 CD164 RAB31 GALNT17 ZFYVE28 TMEM165 MAP2K6 ARHGAP26 COL3A1 POU2AF2 PTGIR CACNB2 AKAP13 UBE2J1 BAIAP2L1 MSANTD2 PXDN FLI1 C1QTNF2 MYO3B CALN1 TBC1D2 PI4KB LRP1 ANO1 SYNDIG1 IQSEC1 PSTPIP2 SMIM19 PIP5K1B C1GALT1 ITPR1 TTC7B FXYD6 DENND2A POU5F1 DAPK1 CD69 STX16 CMSS1 LIMD1 PARD3 IRAG2 ZNF552 BANP CNNM4 TRMT44 TRIM29 SYT8 NDEL1 GLI2 SYTL1 RBM47 ARHGEF3 AKAP12 PRODH SLC8A1 TTYH2 LRRC70 CRACDL MOB2 MFSD12 PRDM16 HAUS7 STARD7 NSFL1C LHFPL2 NRP2 SLC7A14 SPPL3 MMP24 CASP8 TBC1D16 MAMSTR CD53 DPF3 CD1E STK11 SACK1A HUNK STMN4 TNFRSF21 DDX41 RNF144B PBX1 TMEM235 LIPH TRIM71 EXT1 DPYSL5 CALML3 SLC6A1 ELMO1 INSR PPP1R27 NUDT2 DSCAML1 GAS6 TSPAN5 MINDY1 LRRC20 ISLR IL17RD PPRC1 TENT5C VPS37C DCTN1 MN1 FOXP4 ANGPTL4 CLMN B3GAT1 ZBTB21 KCNE4 MED16 SORT1 PITPNA ZGPAT PDCD11 FZR1 ST3GAL1 PRKCZ PAQR8 CLIC4 CES4A EIF4EBP1 HERC1 CAPN9 CLTA COTL1 MED24 FBXL14 ZBTB7C CLDN18 GDPGP1 LLGL2 SH3RF3 VPS35L SLC6A11 C12orf76 MATN2 SMCHD1 MX2 SH3PXD2A RHBDF1 KIF13B PKNOX2 GMFG TRPS1 PHACTR3 TBC1D14 IPO13 EYA2 RAB11FIP4 PUDP ITGB3 PHACTR2 GREB1 C1orf210 PLXNA2 CAPN3 PDE7B MMRN1 SEMA6B CDH2 LGALS2 PIGQ TTLL12 FGFR4 SLC19A1 FEM1A DHRS7B PRICKLE2 FILIP1L ACAP3 GRAMD1B TRAF2 PLEKHH1 ANAPC7 FAM193B XYLT2 CHST15 PADI2 COLEC11 FHAD1 RNF166 ARHGEF10 HOMER2 PEMT LMF1 TUBD1 SLC22A23 RDX NINJ2 PSIP1 UNKL SPAG9 PAFAH2 ACSL6 ATXN7L1 NFIL3 FADS2 PACRG DNTT AHNAK GPER1 DDI2 STKLD1 SEC14L2 STK10 CELF2 COL16A1 POLR1A CDC14B SLC6A9 MARVELD1 UNC5B PPARA GCSAM PRRX2 SLC27A1 EPB41L2 TGFB2 SLC7A8 GPI IL15RA ABCC1 NTM IRF8 PRDM11 HKDC1 DENND1A IPPK OLFML2B CRIPTO PIGR RSPH1 AMPD3 FAM180A NISCH ZC3H3 CEP41 SLC47A1 TNXB FEZ1 VIPR1 FLNB CYP27A1 TF NUP210 PALM3 BIN2 CNDP1 DAP RAG1 MACROH2A1 SELENOW EBF2 CERS6 ADCY2 JAK3 CLDN11 TAFA5 NAT9 MVB12B SHANK3 SSH2 SGTA NDE1 CLMP PPP1R37 SYTL3 PAG1 NCF2 FBN1 APMAP C1orf162 DIS3L2 CRYL1 HPCAL1 MRC2 CRHBP NFASC RHOBTB1 RAP1GAP CYFIP1 TRAF7 PLEKHM1 VAMP5 CLYBL CACNB1 RIPOR2 TRAPPC10 SVIL RFX2 SCN5A KLHL29 VRTN TRAFD1 TNRC6B GRHPR ZNF48 AQP12B PLXNA1 LARP7 NDUFA10 ABCG1 PCDH11X CDRT4 CCDC13 ETF1 SMOX SFMBT2 CAMKK1 TALDO1 ZFHX3 NID2 TK1 MYOC HNF1B EEFSEC LONRF2 KCNJ10 MAPKAPK3 TCF4 MAD1L1 SLC45A3 RABGGTA VXN BCL7A DAAM1 FBLN5 PROSER3 SPEN SCFD2 LOXL1 TNRC6C AMER2 EMID1 CTRB1 GRK4 CHMP4B TSHZ1 GPR21 TUBA8 PTGIS LIME1 LRRC4B AIFM2 CTIF FYN PES1 SWAP70 ABCA4 PHYHIP WDR20 TERF2IP EHD3 ARHGAP9 CYB5A PIK3AP1 KCNQ4 SEMA3E SLC22A3 ELAPOR1 TRIOBP NUP188 ROR1 TMCC2 TRAF3IP3 UBXN6 ATP4A FADS6 GLYR1 MUSTN1 SLC25A22 SLC26A9 CLUH LPL FGD3 KDM2B DENND5B MGRN1 DYSF ZNF217 SLC9A4 ARHGEF17 BNIP3 HECTD4 GRID2 BCAR3 ACKR3 RBM33 INPP5A SHROOM3 ZC3HAV1 MATCAP1 FAM124A ITGAE CEBPZ VSTM4 SOBP TOLLIP LNX2 CYRIB CPED1 CACNA2D4 TMEM11 COL5A1 RBFOX1 TECPR1 PGBD5 AOPEP ANXA4 SLC7A1 DNAJC7 ST3GAL2 POLR3H OSBPL5 PACS2 NLRC5 MRTFA MORN3 RETREG1 DHRS12 LHPP IKBKB FRMD5 LTBP1 MTFR1L EVI2B CALR CNTN2 MYL4 STIMATE SMOC2 SCD AHNAK2 ARFGEF3 RNF19B MLH1 FAM131B PHLPP1 NACAD PRIMA1 PRKAR1B ASB8 IRF2BP1 MLYCD DPPA4 COL4A2 PFKM CP SPTLC2 FAM110B MPND ACTN2 MYO7A GALNT2 NSD1 IL17B PAK6 UBASH3A CTSC MLXIP CMKLR1 PRR18 BMPR1A GTF2I CLN8 FNDC3B PSTPIP1 TTLL11 EBF3 GIT1 VIPR2 ITGA9 LPGAT1 FARP1 KCNQ1 PRKCSH ARHGAP22 MEOX2 KSR1 SCUBE1 LPCAT1 TXNRD2 KIAA1217 PPFIBP2 NAPA ENOSF1 HRH1 PIGU RCL1 GUK1 KLHDC2 DGKD ZNF438 ATP2B2 CAPN1 TCF7L1 MCF2L APCDD1 DNAJB2 ARHGAP10 ABTB1 SLC22A5 ADAP2 MAPK4 SDK2 SPIDR TMEM134 S100B EHBP1L1 ARHGAP15 KCNIP3 AGPAT4 DNAJC17 NFE2 ARHGEF4 LMO2 SOX8 AKT2 PLA2G1B RELA MAP1B PRKG1 NKAIN1 LY86 PSKH1 NREP VAV2 PALM2AKAP2 PTCRA LRRC49 NTF3 FSCN1 MSGN1 PDP1 TEAD1 URGCP-MRPS24 AREL1 PCBP4 S1PR2 SF3B3 DCPS SOX10 GNAS ATP8A1 GALE STIM1 AUTS2 UCK2 NRAP CALML6 NT5E ANKS1B DYM TBCD IFT43 KRI1 SLC25A37 MYH10 ARMH1 PIP5K1C GNE MTHFD1L LTK ADAM12
Column: supp_gkv1332_nar-01321-x-2015-File010.xlsx-SuperHypoMark-name2
Caption: SUPPLEMENTARY DATA

Paper: PMC4705665
